Gene lists read by software from the paper's tables and supplementary files (Rummagene). Names were converted to human gene symbols, whatever the organism studied; row order is not kept.

Genes (197): EEF1G TMEM64 ECM1 ADD3 HNRNPF CD55 SLC44A2 SSH2 CORO1A TXK KRABD2 NDRG3 S1PR4 PDK1 WDR89 SETX ASS1 DEF6 BCL9L TXNIP DGKA IFNAR1 NPM3 PPP2R5A PARP11 FXYD5 HCST RASA3 NOP53 SPTSSA GMFG CDC42SE1 GIMAP4 EMP3 DPH5 PPDPF PLEC KCNAB2 FOXN3 EVL VPS37B PDLIM1 MAT2A CD7 NSD3 KLF7 CRLF3 CNP SOCS3 CASP8 SMAD7 IKBKB ZFP36L2 ARHGEF1 VIM PITPNC1 JAK1 ID3 ARHGAP15 SLC17A9 SMC6 EEF2 KBTBD11 USP3 NPC2 KLHDC1 REXO2 PTPN18 TSC22D3 ZDHHC20 SRPK1 IGF2R SH3BP5 ITGA6 TMEM71 PHF20L1 ANKRD44 HSD11B1 CD47 BIN2 DIPK1A ATP11B TPT1 RBM38 IGFBP4 AVEN PIK3R1 SAMHD1 BCL2 PIK3IP1 CTSW TMSB10 PAG1 FOXO1 S1PR1 SPTBN1 SELPLG SP110 NME2 SP100 COX7A2L TET3 PECAM1 GPR146 STK38 RFLNB EEF1B2 TBC1D1 TLE5 CDIPT SEPTIN1 CDKN2D RSRP1 RABAC1 ACP5 CCDC141 EEIG1 ARHGAP45 DOCK2 GATA1 RACK1 KLF3 CAST MS4A4A MARK2 SELL ITGB7 RCN1 GRK6 ATP1B3 LDHA SPN TREML2 SNRPD3 C16orf54 SIT1 FOXP1 RHOH IL6R RESF1 LAMTOR2 PIM1 RBMS1 CRIP1 NSG2 FLNA SH3BGRL3 EEF1A1 CCND2 STK10 ARHGEF18 KLHL6 ABLIM1 RAMP1 DTX1 BACH2 IER2 IKZF1 RASGRP2 TMSB4Y TECPR1 KLF13 PTP4A3 GRAMD4 IL17RA CFL1 AHCYL2 DDIT4 ADD1 RIPOR2 LFNG ARL4C LEF1 SATB1 ARHGDIB NRP1 ST8SIA6 CYTIP MSN PRKD2 MS4A6E PRKCQ FLT3LG TSPAN32 RAP1B CYTH1 CD9 KIAA0040 GALNT10 TTC13 TPM3 MACF1 SKI SMCHD1 CCDC22 KLF2 FAU
Column: NIHMS1720163-supplement-Supplementary_Tables.xlsx-S2a-Unnamed_1
Caption: pathways comparing transcriptomes of Treg-cells from Foxp3CreTcf7fl/fl to control Foxp3Cre mice (FDR<0.25; Fig. 1b, **Supplementary Table1**)

Genes (199): GPR155 MYO1F SHISA5 FKBP1A TWSG1 CCR5 PRKAR1A NEB AOPEP PON2 LAG3 SDCBP2 PRR13 LILRB4 LRBA B2M RINL SARAF STK17B HSP90B1 SLAMF1 UBL5 LCP1 CD4 TMEM176A MARCKS PLAAT3 AGPAT4 SPCS2 CRMP1 ETS1 CUX1 ARL5A GBP3 TRIB2 PTMS LZTFL1 UBASH3B KIAA1958 PRG4 CRLF2 CD3D CD3E RAPSN IL12RB1 ICOS CAMK2N1 RNASET2 NFATC1 CCL20 RCBTB2 MBNL1 FXYD5 RAB11A EHD1 ARHGAP31 CKB PTPRCAP H1-0 NIBAN1 ST6GALNAC3 CPD ELK3 AGFG1 IPCEF1 LBH TNFRSF1B CD3G SLC16A6 TMEM176B TIMP2 GIMAP4 NFIL3 MICAL1 SRRM2 FURIN CYFIP1 AHR CD28 CCR2 CMTM7 TPST2 HIF1A MYL6 ARPC1B SUSD3 F2R AEBP2 ATP2B4 BATF S100A4 EMB GNG2 ANGPTL2 PARD6G CD247 CTLA4 PTPN7 ADAM19 AHNAK EEA1 PISD IKZF3 SDF4 PTPN22 LPAR6 GLB1 LGALS1 MDFIC LGMN UBB TPR VPS54 ASB2 AQP3 SLA LAMC1 GPR68 CDK2AP2 MALT1 CCR6 VMP1 NAV2 SNX2 NT5E VAMP8 HLA-A NCMAP SDC4 FRMD4B SOCS2 MAFG ZAP70 GADD45B RORC IL18R1 SCCPDH SLC29A1 S100A6 GIMAP7 TMBIM6 CCR9 SLC43A2 TNFAIP8 MAF TMSB4Y GIMAP1 HIC1 ITGAE MMD PKP3 LCK ITGAL PODNL1 PIM1 N4BP1 FNBP1 BTG1 GPR183 CTSB S100A10 PHACTR2 FGL2 MATK LY6E GLRX CCR4 GLCCI1 ID2 S100A11 TP53INP1 PTPRC SELENOP ARL4C GRN ITM2B SMCO4 PRDM1 IRF4 SRGN LEPROTL1 PLAC8 TOX2 GM2A LAT CXCR6 TMEM154 UCP2 CAPG F2RL1 RORA DNASE2 VAMP5 IL10 RNASE4 LAPTM5 RBM39 RNF149 UBL3
Column: NIHMS1720163-supplement-Supplementary_Tables.xlsx-S2a-Unnamed_2
Caption: pathways comparing transcriptomes of Treg-cells from Foxp3CreTcf7fl/fl to control Foxp3Cre mice (FDR<0.25; Fig. 1b, **Supplementary Table1**)

Genes (200): ODC1 NUDC SHMT2 UTP18 EIF1AY EIF2S2 PTMA PRMT1 PPP1R14B PRPF19 WDR43 CDCA7 EIF4E CCDC86 NR4A1 SNRPD2 UCHL3 HDGF PDCD11 PSME3 SRSF2 NUCLEOLIN UQCC2 WDR12 TIMM10 NIP7 TOMM40 CACYBP TMA16 TPI1 G3BP1 LAP3 NOLC1 ATAD3A FBL EIF3B MRPL20 IRF8 EIF3J GRWD1 POLR2L SYNCRIP GNL3 EIF5B HNRNPAB TNFRSF9 SRSF7 SNU13 CDV3 POLR2H AIMP2 ST6GALNAC4 LSM2 BOLA2 RRP9 C1QBP GTPBP4 NSUN2 EIF2S1 FAM162A PABPC1 HSP90AB1 NOP16 SNRPB METTL1 TUBA1B DDX39A NHP2 HSPE1 BCL2A1 RGS16 CHCHD4 SMYD5 EGR2 MRTO4 DDX21 SRSF6 MAK16 IRF4 SHMT1 CDK4 PUSL1 SNRPF NR4A3 NOP58 DKC1 DUSP2 FDX2 ORAI1 SNRPA1 CD83 FTSJ3 YBX3 SMS MRPL12 PUS7 EMC6 NPM1 SET BANF1 NFKBIA HK2 NUTF2 CD69 TNFRSF4 EGR1 SRM U2AF1 RRP15 LTV1 NAA50 EEF1E1 NFKBID ERH SRSF3 PDCD1LG2 IER2 FSAF1 LDHA NEFH PA2G4 MYBBP1A ATP5MC1 PNO1 LYAR TRMT61A GART FKBP4 CCT3 POLR1G HSPD1 TOMM5 YBX1 SERBP1 SNRPD1 NOP56 RANBP1 ZNRD2 DDX27 PHB2 SLC7A5 RSL1D1 CYCS GPATCH4 TIMM9 BATF RUVBL1 KDM6B PHB1 ST13 RRP1B GSPT1 NME1 MIF HSP90AA1 PDAP1 RAN BZW1 APEX1 EBNA1BP2 NOP2 MRPL17 MAT2A PPA1 TIMM13 NPM3 SLC19A1 HMGN1 RILPL2 GAR1 EIF4A1 UNG PSMA7 PPAN HSPA9 PGAM1 GALK1 DCTPP1 WDR18 ETF1 RPF2 FABP5 NDUFAB1 GCSH NIFK TAGAP RCL1 ANP32B USP50 RRS1 HSPA5 DDX18 IFRD2 ZNF593 EIF5A REL NOP10 RSL24D1 NDUFAF4 CHLSN
Column: NIHMS1720163-supplement-Supplementary_Tables.xlsx-S2a-Unnamed_3
Caption: pathways comparing transcriptomes of Treg-cells from Foxp3CreTcf7fl/fl to control Foxp3Cre mice (FDR<0.25; Fig. 1b, **Supplementary Table1**)

Genes (198): SEPTIN1 RGS10 THY1 MYH9 ALKBH5 EVL ARHGAP9 MS4A4A LAT KDM6B PPM1H RAMP1 PTP4A3 FAM3C ARHGAP25 CD47 ETS1 ZFP36L2 PRKCQ ABCG1 PPT1 PPP1R18 SELL PPIA EEF1AKMT1 KLF2 ATP11B TUBB ASS1 RBM15 RPGRIP1 CD52 SP100 BTF3L4 EEF1A1 TPT1 HNRNPUL1 RHOH MCMBP ANKRD44 ACTR2 NACA IGFBP4 LFNG RBM4B SET CBX3 ACTB GNB1 DDIT4 PCED1B CNN2 RAC2 NOTCH2 SUPT16H HNRNPR ID3 S1PR4 ARHGAP45 IGF2R SRRM2 SP110 RNF167 MT-ND1 ZSCAN26 RASGRP2 KLHL9 B4GALT1 HSD11B1 PDCD4 NRAS UVSSA KDELR2 EEF2 PPP1R16B FLI1 ANP32A ZNF260 GATA1 MT-CYB IFT80 MARF1 TMF1 PHF1 JUND CFL1 CHCHD10 NTAQ1 TSC22D3 SELPLG ARHGAP15 EMP3 IL6R PAN3 EEF1G ABHD2 TACC1 ZNF207 INPP4A GRAMD1A FOXN3 TRA2B RHOA ZMAT5 DGKA SKAP1 NCOA3 SNRPG LIMD2 EIF3E RCN1 YTHDF2 WTAP TIPE2 SIT1 ABLIM1 FAU UBAC2 HNRNPF SLC39A1 BTG2 LBH DTX1 SOCS1 PPDPF SEMA4B KRABD2 PDLIM1 PDK1 CDKN2D KBTBD11 WDR89 ARHGDIB NOP10 SLC17A9 ADD3 PSTPIP1 NSD3 RELCH YME1L1 LEF1 PFN1 CORO1A PPM1G PAIP1 MS4A6E OTUB1 VASP COTL1 FXYD5 LRRC8A KLF13 BMP2K MED1 C6orf47 ARGLU1 HCST UBE2D2 PITPNC1 TSPAN32 CCDC22 TXK PECAM1 EIF3K GSK3B KMT2D NOP53 CTSW BCL2 PIM1 RASSF2 S1PR1 EIF3H RACK1 GPI DPYSL2 COX7A2L EIF3F NSG2 TMSB10 CDKN1B PTPN18 SRSF2 GM2A C16orf54 CTSE RGL2 TLE5 BIRC6 RIPOR2 RBMS1 CYTIP SATB1 SMC4 RAP2B SKIL ZC3HAV1 LTAP1
Column: NIHMS1720163-supplement-Supplementary_Tables.xlsx-S2a-Unnamed_4
Caption: pathways comparing transcriptomes of Treg-cells from Foxp3CreTcf7fl/fl to control Foxp3Cre mice (FDR<0.25; Fig. 1b, **Supplementary Table1**)

Genes (197): CLIC1 NSMAF MT-CO1 CALM2 FKBP5 CYFIP1 TTN CAMK2N1 PTP4A2 KANSL1L DDX5 SERINC3 LILRB4 RILPL2 S100A11 ADORA2A PTPN13 SPCS2 SH2D1A NEB GPX4 PBXIP1 TTC39C STX11 HLA-A CD38 FRYL ITM2B AXL IER5 SMCO4 ICOS ITGB8 MT-ND2 CD44 EBI3 ZCCHC18 CDK2AP2 TOX PIM1 N4BP1 FAM3C TOX2 EEA1 EMB IL7R SLC26A2 MBNL1 CD81 SLC22A15 AHR PODNL1 NAV2 NT5E EPCAM TMEM191B CASP4 S100A6 SHISA5 GPR183 GNAQ CEBPB SYTL2 SON MT-CO3 MYO1F CD83 PTPRCAP ARL6IP1 FGL2 S100A10 NMB ITGAE PKP3 DST YPEL3 CD3G CTLA4 CREM SPOCK2 GIMAP1-GIMAP5 SDC4 GIMAP6 CD200R1 STAP1 LTB GBP7 LPAR6 ASB2 ARL4A LAPTM5 NIBAN1 SYT11 KLRG1 PTGER4 ID2 VMP1 SAMSN1 CST7 AHI1 UBB PRR13 ABCB1 UNC119 DUSP1 RORA CD53 NR3C1 H3-3B TMEM154 ZDHHC2 MT-CO2 GNAS NFKBIA MT-CYB SH3BGRL SMPDL3A SDF4 BTG1 PGLYRP1 SEC62 H2AZ1 RBM39 PRDM1 CD74 IL33R PISD LCP1 SERPINB6 PTPN7 CD2 EIF1 MATK OSBPL3 ATRX TENT5A BHLHE40 M6PR GLIPR1 SRGN GLRX CRLF2 RBL2 IL18R1 LXN BCL2A1 GIMAP7 GIMAP1 MORF4L1 ZFP36L1 PENK GATA3 AHNAK ARL5A CAPG DNASE2 HPGDS ASXL2 CASP1 RINL YTHDC1 HMGB1 CD82 SRRM2 ITM2C GPR55 TNFRSF9 ATP2B4 B2M ZBTB38 GIMAP4 CERS4 MIF4GD TNFRSF1B S100A4 AKAP13 BICD1 ARHGAP31 DAPP1 GPR68 SDCBP2 PDCD1 CHST2 TNFRSF4 CD3D BATF ANXA11 TNFSF11 EVA1B ANKRD12 MAF WLS CD3E TNFAIP8 FTH1 IKZF2 TNFRSF18
Column: NIHMS1720163-supplement-Supplementary_Tables.xlsx-S2a-Unnamed_5
Caption: pathways comparing transcriptomes of Treg-cells from Foxp3CreTcf7fl/fl to control Foxp3Cre mice (FDR<0.25; Fig. 1b, **Supplementary Table1**)

Genes (195): KLHL6 MSN ZNF865 ARHGAP15 DGKA KCNN4 PBRM1 AFF3 C3orf38 GDI1 S1PR1 PIK3IP1 TREML2 CCND3 LEF1 PIK3R1 WDR89 ST8SIA1 MT-ATP6 LFNG SLC38A2 CDC42SE1 SENP7 STK38 CD47 TSC22D3 BOD1L1 SMC4 SP100 ENTREP3 BNIP3L EEIG1 GALNT6 DDIT4 TSPAN32 ME2 TMEM71 TIA1 RASGRP1 MTMR3 BTG2 TXNIP MKLN1 RASA3 MS4A6E ZNF322 SLFN12 IGF2R WASF2 RAC2 COX7A2L EVL ITM2A CYTH1 CORO1A PNRC1 SATB1 BCL11B MS4A4A PGS1 MCMBP RB1CC1 RAMP1 SNAPC3 NSG2 KIAA0040 KLF3 KAT2B IKZF5 ARHGEF1 EIF3K RGL2 PICALM KLF2 STK26 ACTN1 ARHGAP4 CHD3 CNN2 KLF7 ACP5 FOXN3 ABLIM1 CASP8 ETS1 EEF1B2 RBMS1 PBX2 ZNRF1 PECAM1 NPC2 IGFBP4 PPDPF TOP2B GNAI2 TMEM64 GIMAP4 EEF2 FAU CD9 ARHGAP45 PLCXD2 PYCARD NSD3 TCF7 TECPR1 CHMP3 SRPK1 STAG1 NPC1 BACH2 SH3BP5 BIN2 TRIM6-TRIM34 COMMD8 CD27 IFT80 SLAMF6 NDRG3 TNRC6B TXK RACK1 SF3B1 ARID5B IL17RA ECM1 PRKCQ RSRP1 RPRD2 TMSB10 CDKN2D SOCS3 EMP3 RBM38 CHCHD10 ST8SIA6 PTPN18 RASGRP2 PDCD4 ADD1 TRIB2 DPH5 ATP11B UQCC5 FAM78A GTF2I PYHIN1 KIF21B PDK1 GPR83 KBTBD11 ATP1B3 GPR146 CCR7 CEP97 PDLIM1 KRABD2 MAP4K2 FYB1 TRAF3IP3 CHURC1 TNIK RGS10 ARHGEF18 ZBTB11 BCL2 SELL ITGA6 SMC6 MGST2 RASAL3 ZDHHC20 ARL4C TET3 SP110 NAPG LIMD2 TPT1 KDM7A FOXP1 CYTIP USP3 ANKRD44 VPS37B CD1D RIPOR2 EEF1A1 UGCG SKI IKZF1 GRAMD1A ARID1A NCOA3 SMCHD1 ARHGDIB
Column: NIHMS1720163-supplement-Supplementary_Tables.xlsx-S2a-Unnamed_6
Caption: pathways comparing transcriptomes of Treg-cells from Foxp3CreTcf7fl/fl to control Foxp3Cre mice (FDR<0.25; Fig. 1b, **Supplementary Table1**)

Genes (196): PPP3CA FUS BRD9 EP400 COX20 MPP1 NUP153 CNOT1 PPT1 TRAF3IP3 COP1 RALBP1 TUT4 THY1 JAK1 IKZF4 PURA SUN2 PDCD4 NDRG3 NRP1 EPC2 SEC24A FYCO1 ANKRD44 STAG2 WBP11 IGF2R GRAMD1A SENP7 SYNRG TSPAN32 PAFAH1B1 TRIM5 ZNF652 ARMC10 RCBTB1 SLC12A6 GGNBP2 IKZF5 WDR82 ARHGEF18 INIP MT-ATP6 RSBN1L CARD11 NCOA2 LRRFIP1 NLRC3 ZNF217 SRPK2 ZEB1 AKAP13 EEF1D HELZ VPS13A EVL ZBTB20 CAPN3 GATA1 ARHGEF1 CHD3 COMMD8 ZFP36L2 KLHL6 ITPR2 FAU EEF1A1 ACAT1 STK38 PITPNM1 GPS2 REXO1 ST8SIA6 RESF1 TPCN1 FYB1 PCED1B YTHDC1 S1PR1 ZNRF2 MS4A6E DENND1B CD79B TMX2 RHOH BCL2 TSPAN13 CCDC25 NOP53 RELCH SSBP2 MT-CYB SETX XPO1 THAP3 LFNG ZC3H6 GTF2I PHF3 IFT80 IZUMO1R ATP2C1 HP1BP3 YPEL3 SMAD7 FAM78A VPS37B SLAMF6 KLF3 NCOA3 DMTF1 ZNF326 NIPBL PIK3IP1 GATD3 RNF6 KLF2 TEX10 NIT1 SLC35B3 PIK3R1 SMC4 CNOT3 NSG2 PRPS2 ROCK1 TBCC SKAP1 KRABD2 USP9X AIDA MBNL1 FAM76B MS4A4A TREML2 RIGI SELL CLK3 GATA3 BCL11B AKNA RGS1 CRLF3 MT-ND4 ZMYND8 WDR89 CIZ1 SMPDL3A GLS TRRAP ESYT2 SMARCA2 ATAD2B CD2AP EIF3E PRPF39 ZNF260 GATAD2B MLLT3 SELENOH EIF4A2 TBK1 ABLIM1 SMC6 ELK4 EIF4B MED13L TXNIP RACK1 CEP57L1 RSU1 SAFB2 KLHDC1 DNM2 VPS41 SENP1 ZFYVE27 ZDHHC20 CTCF DIDO1 IL6R SLC6A6 ZC3H13 ARFGEF1 RERE WIPF1 CENPA TARDBP PNN PTPN18 ADD1 ATF7IP KIAA0040 VPS8 CCNY
Column: NIHMS1720163-supplement-Supplementary_Tables.xlsx-S2a-Unnamed_7
Caption: pathways comparing transcriptomes of Treg-cells from Foxp3CreTcf7fl/fl to control Foxp3Cre mice (FDR<0.25; Fig. 1b, **Supplementary Table1**)

Genes (196): GIMAP4 FAM111A IRF2 CD47 ANKFY1 MAX TMEM192 TAP2 MAP2K1 CTSW USP18 SHFL ASB13 PHF1 COX7A2L CYTIP ASCC3 IRGM TSPO IFITM3 TRAFD1 SKAP1 IRF9 TMBIM6 ARID5A PITPNC1 PML CHMP4B USP25 PYHIN1 MITD1 DENND1B FAU ADAR LGALS9 MS4A6E HLA-E HLA-G MYCBP2 GBP2 TPT1 ETNK1 SAMD9L AZI2 FOXN3 PSME2 RNF114 RIPOR2 RABEPK IRF1 TUT4 TRIM56 ZC3HAV1 OAS3 CASP8 NLRC5 ZNFX1 TAP1 STAT1 UBE2L6 RSAD2 ATP1B3 PTTG1 CALHM6 GBP4 NT5C3A IFI44 TNFSF10 RIGI PECAM1 SAMHD1 LGALS8 C19orf12 IRF7 USP38 GBP5 KLF2 TNRC6B IFIT3 CMPK2 ZBP1 SP140 CD69 IL2RG RBM43 IGFBP4 SHISA5 APOBEC3B TOR1AIP2 CCND2 CLEC2D TMSB10 NPC2 PTPN18 EPSTI1 TAPBP EVL CNP MSN PHIP LY6E AIDA UBA7 TBC1D1 SLFN12 KEAP1 PARP14 MS4A4A CDKN2D TRIM25 XAF1 PHF11 TOR1AIP1 NDRG3 SCML4 CMC1 ISG15 MOV10 SLC30A7 VCPIP1 ITK PPA1 TREML2 PARP11 PSMB10 EIF2AK2 HERC6 TRIM6-TRIM34 ADRB2 PRKCQ KLF3 DAXX PARP9 CCND3 SP110 SP100 NAMPT RNF213 NMI SLC38A2 PARP10 SLFN5 TOR3A CTSS PRRC2C PSME1 LGALS3BP RESF1 CEP57L1 MORC3 C2orf15 OGFR HELZ2 TCOF1 IFIH1 BST2 CMTR1 ISG20 NCOA7 SOCS1 RTP4 HLA-A USF1 TBK1 GMFG CD164 ZUP1 MX1 CD7 DDX24 OASL PSMB9 TRIM26 PNPT1 GBP7 DHX58 CD274 STAT2 CLIC4 PSMB8 SLCO3A1 DTX3L IFIT1 PDCD10 S1PR1 DDX60 DGKA SELL CNOT6L LIPA IFI35 IFNAR1 SELENOW B2M GRAMD2B SMCHD1
Column: NIHMS1720163-supplement-Supplementary_Tables.xlsx-S2a-Unnamed_8
Caption: pathways comparing transcriptomes of Treg-cells from Foxp3CreTcf7fl/fl to control Foxp3Cre mice (FDR<0.25; Fig. 1b, **Supplementary Table1**)

Paper: PMC8428683
